Source: Rummagene, which extracts columns of genes from supplementary tables. Genes are given as human symbols even where the study used another organism, and not in the table's order.

Genes (28): ACTB AP1G1 ATP6V0D2 BCL2A1 C1S CCL19 CMPK2 COL2A1 COL9A3 CTSK EDNRA FABP7 FGF19 GABRD GAPDH OTUD1 PDGFRB PTX3 RIGI RSAD2 SLCO4C1 STAT1 THBS2 TNFAIP6 TNFRSF18 TNFSF4 TRIM25 VCAM1
Column: mmc1.docx-0-Gene

Genes (13): ACOD1 CMPK2 COL6A3 IFI35 IRF1 MMP16 MOV10 OGFR OTUD1 PMAIP1 RSAD2 THBS2 TNFAIP6
Column: mmc1.docx-1-Gene_Name

Genes (57): ADGRG2 AFAP1L2 AHNAK2 AP1G1 ATG2B ATP5F1A CASKIN1 CCDC50 CHRNA1 CNTN3 COBLL1 COG2 COL24A1 DCAF17 DGKH DNAH17 DOCK4 DSTN DTNBP1 FNBP1L GNMT HACE1 IGF2R ITGA1 JMJD1C KSR1 LDHA LPXN MAP1A MAP3K20 MFSD2B MOCS1 MYO1H NBN NDUFS1 NR5A1 ONECUT3 PIGK PKD1L2 PLK2 RNF170 RPLP2 RPS6KA5 RSPO4 SERINC3 SLC16A14 SLC60A2 SNAP47 SNED1 SNX18 STAG2 SYNJ1 TAOK3 TFAP2D TPH2 USP36 VIT
Column: mmc1.docx-2-Gene_Symbol

Paper: PMC11532766
